Source: Rummagene, which extracts columns of genes from supplementary tables. Genes are given as human symbols even where the study used another organism, and not in the table's order.

Genes (17): SLC9A3, LRRC8A, CLCN6, TPCN2, SLC9A6, TPCN1, CLCN7, MCOLN1, SLC38A7, KNG1, TMEM175, MFSD8, MCOLN2, SLC9A5, MCOLN3, P2RX4, SLC38A9
Column: cells-11-00921.nxml--Channel_Transporter
Caption: of various lysosomal transporters and ion channels from animal as well as plant cells (**Table 3**)  Intracellular transport proteins functionally expressed in the plasma membrane after manipulation of sorting/internalization motifs (related references inserted in the main text)GLUT8CystinosinAQP6SialinENT3ESL1TPC2CLC-6CLC-7PQLC2TPC1

Genes (7): AQP6, CLCN6, CLCN7, TPCN2, SLC29A3, SLC66A1, TPCN1
Column: cells-11-00921.nxml--Name

Paper: PMC8946281
